Paper: PMC3179878
Gene lists read by software from the paper's tables and supplementary files (Rummagene). Names were converted to human gene symbols, whatever the organism studied; row order is not kept.

Column: SCI2011-405429.nxml--Phenotypical_analysis_of_mononuclear_cells
Caption: belonged to the myeloid lineage while no lymphoid B or T cells were detected (**Table 1**)  Flow cytometric analysis of fetal liver cells before CD34+ immunomagnetic separation. Fetal liver was dissociated, and the mononuclear cells were isolated by density-gradient centrifugation and analyzed by flow cytometry for different cell surface markers. Results are presented as the percentage of positive cells. CD: cluster of differentiationCD45CD117CD38CD14CD13CD33CD2, CD3, CD19, CD56CD36GlycoACD71CD34
Genes (9): ANPEP, CD14, CD33, CD34, CD36, CD38, KIT, PTPRC, TFRC
